Gene lists read by software from the paper's tables and supplementary files (Rummagene). Names were converted to human gene symbols, whatever the organism studied; row order is not kept.

Genes (10): TNKS PARP16 PARP14 PARP2 PARP10 PARP11 PARP4 TNKS2 PARP1 PARP3
Column: crc-23-0549_table_s1_suppst1.xlsx-PARP_family_raw_data-gene_name; crc-23-0549_table_s1_suppst1.xlsx-Aggregated_PARP_data-Aggregated_PARP_data

Genes (247): ADCK1 MKNK2 DYRK1A MAP3K9 MAP3K3 TGFBR1 MAPK6 EIF2AK1 ARAF MAP3K2 COQ8A RIPK2 STK17B LIMK1 CDK16 MAPK7 ACVR2B DDR1 FGFR1 STK39 STK11 EPHA7 ABL1 EPHA1 DDR2 PKMYT1 FGFR4 MET TBK1 MAP4K5 EIF2AK4 HIPK2 CSNK2A1 MARK2 CDK5 COQ8B MAP3K20 IRAK4 CSNK1A1 PIM1 CHUK MAP3K15 PHKG2 CILK1 PDIK1L BRAF DYRK2 STK4 PRKCA TESK1 MAP3K7 NUAK1 CDK17 FES PRKACA NEK9 CSNK2A2 CAMK2D PAK4 LCK MAP2K3 MARK3 PIP4K2B CSK PRKD3 HIPK3 BTK BRSK1 MAPKAPK5 MYLK CDK6 CHEK2 CDC42BPB CAMK2G EPHA4 PKN2 MAPK10 EPHA3 PRKX MAP3K5 CDK2 STRADA RPS6KA3 RPS6KA6 STK17A MAPK1 FLT4 PRKAA1 ACVR1 PIKFYVE DAPK3 JAK3 TGFBR2 RPS6KB1 EPHA5 FER CDK9 MAP2K6 MAPK3 CSNK1E NEK7 MAP2K1 MAP3K6 BRSK2 MAPK14 RPS6KA5 BMP2K RPS6KA4 STK3 NEK2 TAOK3 IRAK1 MAPK8 PTK2 CDK13 DSTYK RPS6KA1 PRKCB CAMKK2 MARK1 PRKD2 ERN1 MAP2K4 SLK TNK2 MAP2K5 CDK10 SGK3 PIP4K2A AAK1 BMPR1A OXSR1 FYN PKN3 NLK SRC CDK7 SGK2 FRK CDC42BPA HASPIN LYN GRK3 BMX MAPK9 PRKAA2 MAPK11 BCR MAP4K4 CHEK1 HCK MERTK MAP3K1 GAK AURKA EPHB4 BUB1 NTRK1 AURKB TAOK2 GRK2 SYK EPHB3 TEK ACVR2A TNK1 KIT GSK3A PRKCD STK38 CLK1 STK10 CLK2 EPHB2 DAPK1 IKBKB FGR STK35 BMPR1B PRKD1 ABL2 LATS1 CDKL5 PDGFRB NEK3 MST1R NEK6 CIT INSR PLK1 RIOK2 PRKG1 EPHA2 PRKCQ TESK2 IKBKE MINK1 IGF1R PDPK1 CAMK2B GSK3B CDC42BPG TTK MYLK3 CDK18 FGFR3 MAST3 CSNK1D TEC MAP4K3 TP53RK MELK WEE1 ROCK2 PIM2 MAP2K2 MARK4 SIK2 EPHB6 ROCK1 BMPR2 STK33 TAOK1 PLK4 STK16 ACVR1B JAK2 LIMK2 CDK12 ERBB4 EPHB1 HIPK1 PKN1 PIP4K2C FGFR2 LRRK2 MAP4K2 DYRK1B MAP3K11 NEK1 EGFR TNIK YES1 LATS2 MAP3K4 ULK1 PTK2B
Column: crc-23-0549_table_s3_suppst3.xlsx-Table_S3-Unnamed_4

Genes (44): SH3BP5 IMPDH1 TOP2A ALDH1B1 CSNK2B CHD1L PARP16 PNKP MCM6 TOP1 DCAF1 ECH1 NQO2 XRCC5 ZNRD2 JAK1 GPC3 PDE10A FECH ANP32B APTX TNKS GMDS XRCC1 TFAM PARP11 CSNK2A2 ECI2 ALDH2 POLB IMPDH2 PARP2 TDP1 PELP1 XRCC6 TNKS2 NMRAL1 H2AX CTNNBL1 PARP1 LIG3 HTATSF1 CHFR ALDH1A1
Column: crc-23-0549_table_s4_suppst4.xlsx-Selection_of_specific_binders-gene_name; crc-23-0549_table_s4_suppst4.xlsx-Summary-gene_name

Genes (6): PARP1 PARP2 PARP11 C12orf57 TKT PARP16
Column: crc-23-0549_table_s4_suppst4.xlsx-Selection_of_specific_binders-focus_subclass

Genes (1058): EPPK1 ACTN4 HNRNPH3 H2AZ1 TXNDC12 SFXN4 SLC7A1 NOL6 BLTP2 DOCK7 STAT3 CRIP1 DDX21 PRPF40A IQGAP3 SPTAN1 VDAC2 LRBA BLTP3A TPP2 GDI2 LMNB2 JUP SUN1 POLA1 MARCHF5 SEC13 IARS1 VCP POLR2B PRRC2C NCKAP1 EEF2 SCYL1 HSPG2 HK1 ATP2A2 RIPK1 NAGK CPNE3 PLEKHF2 MDC1 S100A11 POLR2A CORO1B FDFT1 PSMC1 DHX15 DYNC2H1 PHF5A ABCA3 CCT3 HACL2 ACTR3 RPN2 RPL18A SNX27 PUM1 PRDX4 TIMM50 PSMD11 ATP1A1 FKBP4 SFPQ CLASP2 TRAP1 LMNB1 SLC2A1 CTNNB1 MTAP DNAJC10 PDIA4 ARFGEF1 PSMD12 PRDX1 LUM SKIC3 NUCB1 SPTLC2 YWHAG HSPD1 FXR1 EIF3C AP2B1 TNKS RABGAP1 HMCN1 SLC25A6 ACAD10 TMEM245 KRT7 FHL1 CAPZB SMC4 TM9SF3 UQCRC2 FBN1 TUBGCP3 NUP210 RPL23 GSPT1 KYNU EIF3D STAT1 LPP SEC23A FLNA FLII POR NSUN2 SMARCA4 PRC1 BCAP29 ETNK1 CCT8 OSBPL2 PTBP1 NME2 PYCR3 FAM8A1 PMPCB RPL35A MCM5 DNM2 EEF1A2 PIP4K2C HNRNPF HECTD1 ACAT1 XRCC6 TMEM209 ASNS NUCLEOLIN CCT7 GPR108 RPL10A RPL6 SCARB2 ASCC3 PCBP2 NCAPD2 MGST3 NUMA1 RAP1B MBNL3 GNB1 USP24 NUP214 MYBBP1A RPS9 CBR1 DOP1B SORL1 HSPA4 GPAA1 DNAAF5 PREP ATP13A3 TM9SF2 F2 DNM1L C18orf32 PSMD3 RPL4 HSP90AA1 CAPNS1 MSH6 RCN2 HNRNPD CAPN1 NOLC1 PSME1 CYP4F22 NLRP2 NCEH1 SYVN1 DDX17 CANT1 SERPINH1 MAN2A1 IDH2 HUWE1 DDX6 FBXO6 NUP155 PRPF8 IPO7 SRP72 CLINT1 TNKS2 MTHFD1 LARS1 EIF2S1 TUFM SCARB1 RABEP1 MRPL10 PDCD4 TARS1 MMP2 PEX16 APOL2 RALGAPA1 ARHGAP35 DRG1 ACTR2 SPTBN1 GOLGB1 CAD PTPN1 SYNCRIP KIF4A PA2G4 DEGS1 PFKP HM13 RPL21 TOMM40 HNRNPL HIP1R MCCC1 ARID1B BTAF1 PREPL ESYT2 ZFYVE26 DHX9 ARCN1 PRKDC RTN4 HDLBP PDIA3 STIP1 ACTG1 ADSL RETSAT GLUD1 COQ8B MYH11 DCAKD CPT2 FTSJ3 CCT6A RPLP2 LYPLA2 PLEC CRNKL1 GET3 SF3B3 GALNT4 RUSF1 ATM SMC3 MTOR ASPM EIF3A ALDOA PKP3 ILF3 RPL19 CYP2R1 RECQL ALG3 MIA3 SMG1 VDAC1 LBR NUP153 SPINT1 EVPL DDX3X CTNNA1 DHX29 NQO1 TXN NIBAN2 GSTM3 MADD MYL6 LAMB2 LAMC1 PON2 TSFM VPS16 ITPR2 EPHX1 SNRNP200 TOP2A PDS5B XPO5 SLC25A32 DDX39B ECT2 TPR TRPS1 PABPC1 ACO1 FHIP1A GAPVD1 EZR DDX31 COX4I1 SGPL1 PGGT1B TMEM41A SEPTIN7 PBXIP1 YIPF5 FGG PLG CTNND1 SEC24C CYFIP1 COL6A1 FBLN1 VPS13B GOLGA4 CRABP2 GMPS LGALS1 UBA1 RPS18 DYNC1H1 IDE UTRN DECR1 CKAP5 G6PD SRP68 ABCD3 CLUH FARSB P4HB TNPO1 DDX46 RELN MON2 RPS4X CNOT12 IMMT PON3 CALR NUP188 CYB5B DHCR24 KIF14 DHCR7 MYOF MED16 RAD50 ENO1 F13B ATXN2L RPS14 UBR5 SEC23IP CYC1 DPY19L1 IMPDH2 PCYOX1 OPA3 TMSB4X ANXA6 SSB TBC1D10B PDCD6IP HNRNPUL1 ABCE1 ARFGEF2 IARS2 KNTC1 NUP98 PARP3 USP34 PRMT1 HEATR1 SND1 ABCF1 RNPEP BAIAP2 NARS1 SURF4 NONO PRKAR1A RPL29 PTGES2 WASHC5 NUP205 DERL1 VKORC1L1 RDH11 COPB2 LMAN1 RPL15 FUBP3 SLC25A10 CHST14 FASN PAICS TECR POLRMT UNC119 CKAP4 TOMM22 FARSA RPL13 HLTF VCL DSTN RPS3 PFN1 MRE11 YWHAZ PSMD8 TMX1 USO1 PTGES3 DIP2B OGT DIAPH1 SPTLC1 EEF1G GEMIN5 MARK2 ATL3 CCDC51 NPM1 SARAF PLXNB2 MCM2 UQCR10 GPAM BDH1 OCIAD1 TP53I11 SLC25A20 AP1G1 RPS2 TAGLN2 TXNDC5 DCTPP1 SVEP1 RICTOR STX18 TIPRL DHX30 ARL6IP1 POM121 HSPA1A CPT1A SLC25A3 GDI1 COPB1 UPF1 TBL2 UBA6 PIK3R4 NAT10 RPL17 ARL8B SLC25A16 CERS2 NSF F13A1 MGP CSRP1 AIFM1 GART HNRNPAB RTN3 CYB5R3 RNH1 LRPPRC AARS1 KRT80 ATIC CAND1 AHCTF1 PRDX3 PIEZO1 PIK3CB KDM1A ANXA2 HTT CDC42BPA POLD1 CNOT1 GYS1 SLC25A15 PREX1 NBEAL2 TRIM25 NIPA2 STC2 CHD4 GLG1 UQCRC1 UNC119B RPN1 AP3B1 ATP5F1B RPS27A HNRNPA1 PPIA HMGCR SC5D EIF3L RAB5C LMF2 TRIP11 AAAS VTN CLIC1 CSE1L SULT2B1 ATP13A1 IGFBP2 ATP6V1B2 OAS3 SYNE2 RRBP1 HSPA8 CCT5 UGGT1 CPNE1 LDHA HSD17B12 PSMD9 RPL3 SOAT1 SAMM50 KDSR IGF2R SLC25A5 MCM6 RRM1 KIF23 MTARC2 SACK1H MYH10 SCCPDH NMRAL1 RANBP2 PSME4 RPS23 PFKM UQCRFS1 RACK1 NEDD4 IQGAP1 AP1B1 MTA2 COA3 CTSD CORO1C SLC35A1 S100A10 ATAD1 RPL35 MT-ND1 H1-4 ACSL1 NRDC CYCS PTPRF HLA-B SEC61A1 PPIB ERH MKI67 CLPTM1 PCCA ARF6 ASS1 CYP51A1 UNC13D KPNA2 PAK2 PSMD2 ANLN POP1 RAB3GAP2 TENM3 EEA1 INTS1 MYO5A RMND1 TFRC RACGAP1 KHSRP RTCB DNAJA1 NDUFA8 XPOT EIF2S3 MTA1 TEX264 PLK1 GFM1 MT-CO3 TRIP12 MCCC2 CCT4 PARP12 SZT2 DHTKD1 ATRX TRAM2 PGK1 AP2M1 PKM PBRM1 RPL10 PIP4K2A RAB3GAP1 PC SEPTIN9 SSH3 ADH5 RPS16 KARS1 ANKLE2 RPL13A TM7SF2 U2SURP ARPC2 NPC1 CRELD1 UNC45A ABHD12 ATP5F1A HADHA SLC25A11 LSS LMAN2 ARL6IP6 BCLAF1 PHGDH CYB5A AGRN UQCC5 XPO1 MYO1C ALDH9A1 PTPA HSPA4L CLTC GGCT PARP1 ABHD16A EIF4A1 RBMX SUMO2 RBBP6 ATP6V0A1 PDS5A ACAD9 ALDH6A1 AQR TMEM87A COPA LARP1 IPO5 HTATIP2 UBR1 PFKL ATXN10 ANAPC1 AP3D1 SEC31A RUVBL1 GCN1 TTC39B SRSF7 ACOT7 ABCC1 USP7 PTPN23 DDOST ANKHD1 THOC2 CDC42BPB LAMB1 RPL7A GANAB PRDX6 GPR107 CYP2U1 BCAP31 TM9SF4 VPS13A SKP1 DPYSL3 NAA15 WFS1 SRRM2 RPL27A HERC1 HSD17B4 KRT18 CYB5R1 MTCH1 CCT2 ACOX1 KRT23 ABCA2 MATR3 EPS8L2 TCOF1 MMS19 EFTUD2 XPO7 VPS18 ATP5PB INPP4A SCD MCM7 MIPEP MYO6 DDX24 YWHAE AP2A1 UTP20 ITGB4 ECM1 VWF HSPH1 KIF2A LPCAT1 SMARCA5 ATR COL12A1 CAT CTTN NHERF1 HNRNPDL CAP1 HSD17B1 NOP56 POLR3A EPRS1 USP5 GBF1 SEC11A NUP107 GHDC TRIP13 FLNB WAPL VAT1 EEF1A1 PNPLA6 CFL1 ADAR SPCS2 SACM1L MDN1 RHBDD2 ACACA UQCC6 GFPT1 HID1 LMNA PITRM1 FLAD1 HCFC1 HSPB1 RPS11 SAFB NCALD BAZ1B LETM1 EDC4 PIGS BNIP1 NOMO2 SPTBN2 CLEC11A TGM2 GOLGA2 NEMP1 RPL34 FANCI HSPA5 RPL32 HNRNPUL2 XRN1 MYO5C JAK1 EIF3I MTCL2 PNPLA2 GM2A SEL1L RPS15A MCM3 TSPO DNMT1 AGL MYCBP2 OXA1L BLVRB NNT LTA4H HCCS TPM3 SMCHD1 PPP1CA ECPAS PARP16 HECTD4 DCTN1 NID1 HSP90B1 SNX6 NDC1 PPP2R1A COPG1 TMEM205 LRRC59 SLC25A1 KPNB1 EIF3B EHD1 IPO4 TLN2 OSBP PMPCA CUL3 NEK9 RAN VPS13C PLS3 NF1 RPL28 IPO9 ACADVL RPL22 NUP160 ALDH18A1 SQLE SLC25A13 RHOC THRAP3 DNAJC7 NANS APOE RPL7 BAG6 KRT19 FBLN2 SLC16A3 H1-5 HNRNPA2B1 SNRNP70 SF3B2 HERC4 LAMA5 DDB1 VARS1 XRCC5 MARCHF6 RPL5 PARP2 JPH1 ACLY LOC102724594 CUL2 SQOR BPTF HNRNPK TRRAP RAB1B MAT2A HSP90AB1 SPG11 CNN2 MSH2 PTGR2 FRYL VMA12 VPS13D SDHA KMT2A DCXR GTPBP4 SLC35B2 AFG3L2 ABCD1 CDC5L SEC62 FAM120A ORMDL2 MYO1D COG1 PYGB PTRH2 CIT NBAS HSD11B2 SMPD4 TLN1 PARP10 OGDH NTMT1 ACO2 PXMP4 EIF4G1 ZZEF1 DDX5 LASP1 PPME1 MYO1B KHDRBS1 CRYBG1 SLC3A2 PSAP FBN2 SEC16A RAC1 RTN4IP1 RRP12 DPY19L4 NPEPPS FUS MTCH2 RUFY1 TMEM214 RPL8 CS HERC2 BIRC6 RPL14 POSTN TGFBI S100A6 CHORDC1 CISD1 STT3B GREB1 STT3A PSMC5 ZMPSTE24 NDUFS2 DDR1 AHNAK MAGED2 THADA CLPTM1L TUBB CILP PRPF6 DNAJC13 CLDN3 KIF5B EHHADH DEGS2 HGS TP53BP1 GTF3C1 CYP4X1 ATE1 HDGF COX15 ERGIC1 PDXDC1 RNF213 PABPC4 RPL12 CALD1 NAMPT TOP2B PES1 RCC2 APOB HMOX2 FUBP1 PDCD11 EPHX2 PIGU HNRNPR ADK ILF2 KIFBP MYH9 KRT8 MYO9B TAP1 DIDO1 SLFN5 H2BC11 DLG5 XRN2 ALDH3A2 PTDSS1 PGR RNF139 KTN1 SATB1 SF3B1 RARS1 VWA8 HACD3 TMPO YWHAQ TMED10 MPV17 SLC25A19 USP9X RMDN1 KIF11 DNAJA2 ITPR3 PI4KA SLC25A51 FBL ABCF3 UBR4 VDAC3 DDX19A LTN1 MBOAT7 TMEM68 ECH1 FH HSPA9 PRXL2A RPL36A EPS8L1 OPA1 SORD CENPF ALG1 TRAM1 ESYT1 HOOK1 YARS1 NBEAL1 RPL11 TCP1 CUL4B MED13L FKBP5 AHCY VPS35 AGR2 PGRMC2 PSMA4 CHD1 HNRNPM ALDH4A1 HNRNPU PGD CDK1 UQCRQ CHERP RPS6 ATP2B1
Column: crc-23-0549_table_s6_suppst6.xlsx-MS_Data_for_Figure_2c-gene_name

Genes (999): VDAC3 RANBP2 SLC25A32 USP7 CYB5R3 AP2M1 PA2G4 EEF1A2 PKM LARS1 INTS1 LMNA DYNC2H1 ASPM TRIP12 PDS5B IPO9 NDUFB5 KRT79 SOAT1 PRRC2A TM9SF2 NEDD4L MDH2 MED16 RPS9 UBR5 EIF4G2 KRT23 ANKHD1 PLG ALDH9A1 CSNK2A1 RTN4 OSBPL2 PARP3 SF3B3 RPS5 CERS2 SEL1L NOP56 EIF4A1 SKIC3 CCT7 RUVBL1 TMPO HSD17B4 EIF2S1 SEC24B AIFM1 MTCL2 MYL6 NUCB1 GREB1 HNRNPA2B1 OGA COX4I1 CCT4 HDGF SERPINH1 RPL10 DCTN1 GPAA1 PSMA4 LRSAM1 PFKP GLUD1 ALDH18A1 PSMD6 NMRAL1 TUBB YARS1 PCYOX1L EIF3L MYO5A PSMD2 RTN4IP1 CRIP1 LAMA5 THRAP3 GPS1 PABPC4 PIK3CB SC5D NUCLEOLIN RPL19 CYC1 THADA CTPS1 PYGB SLC25A11 LTA4H SFXN4 SCCPDH ALDH3A2 HMGCR BCAP29 OAS3 IQGAP1 SEC23A EIF2B1 PIGT TPP2 EDC4 CAD ABHD12 TMEM40 PARP16 NUP107 GEMIN5 TMEM33 WFS1 RABEP1 NQO1 PTRH2 DHX15 TMC4 URB1 NDUFS2 RMDN1 DOCK7 EVPL SORD RPL10A KDM1A MSH6 ASS1 FXR1 YWHAE HMOX2 RPL13 CDC42BPB COPB1 NCEH1 HERC2 SLC25A19 DCXR AAAS FN3KRP MYO6 KIF5B PBRM1 FASTKD4 PTGES PFKM PRPF8 DDX46 MIPEP UBA6 RTN3 BLVRA PI4KA PTGES3 HADHA TM9SF4 SYNCRIP CORO1B SLC25A5 HSPA8 ALG1 PUM2 RPL17 USO1 UTRN GYS1 FARSA TLN1 MIA2 CTNNA1 HSD11B2 SDHA RPS11 LUM G6PD UQCRQ BLVRB LMAN1 CYB5B JUP EFTUD2 COPB2 TMEM63A DDX5 CPNE1 WAPL PDIA3 RPL15 ZZEF1 GGCX HMMR KDM8 DDX39B MACF1 UBA1 MCCC2 PRKAR1A ATP2A2 EEF1G FAM120A ECH1 RACK1 SEPTIN9 DLG1 MYO5C BNIP1 TNKS2 FHIP1A FASN YIPF5 ATXN2L PRMT1 RPS3 CHD2 MYH10 DNAJC13 BTAF1 PPIB PFAS RPL3 VPS13A NUP214 NME2 TNPO1 TUFM LARS2 MGST3 HUWE1 PMPCA BIRC6 SACM1L ARFGEF2 DPP3 DOP1B RAB3GAP2 ATP13A1 P4HB NAMPT PKP3 CLINT1 ALDH6A1 DHX29 FADS1 JAK1 MTOR RRP12 RMND1 HEATR1 ADPGK AHCTF1 GOLGA4 NOLC1 ITPR2 OGT NUP155 HSP90B1 TRAM2 NRDC TP53I11 HK1 PRKDC GAPVD1 NAT10 SUPT6H ILF3 KDSR RPL7 EPHX2 MCM6 ABCF1 RTCB KRT8 SPTBN2 GALNT6 ABCD3 SNX6 DNAJA2 MGP HDAC6 AZGP1 DNAJC10 MTDH CYP2U1 ASNS OPA1 NUP160 LONP1 MCM5 ACSS1 RETSAT YWHAG PIGQ CNIH4 ESYT1 HSPA5 ENO1 ERH DAD1 MTCH2 BAIAP2 DHX9 PRPF40A GFOD2 KIFBP RNF139 ESRP1 IPO7 PPIA SLC25A1 IDE CYP4X1 USP9X GTPBP4 OXA1L GOLGA2 SYNGR2 LMNB2 RAB1B CCT6A YTHDC2 AP2A1 PREPL MAVS TPM3 SPTLC2 HID1 CHD1 HERC4 RAB5C AHCYL1 TENM3 GART NLRP2 RPS16 VDAC1 MT-CO3 NARS1 CFL1 NNT SND1 EIF3C ANO10 HNRNPU TP53BP1 AP2B1 DNAJC1 HNRNPAB HDLBP RPS29 MOGS ACTN4 HM13 TUBGCP3 NUMA1 SCARB1 PPP4R3A THOC2 XRN2 RCN1 HNRNPD UBR2 ATP5PB BCAP31 GALNT4 FAM8A1 PIEZO1 PCYOX1 HSD17B12 CNN2 TNKS CHERP CLPTM1 HSDL1 COX15 MTHFD1 TRPS1 UBE4A TTC39C DDX17 S100A6 POR APOL2 PYCR3 TMSB4X RAF1 EIF4G1 HNRNPM ATE1 RPL6 SEC24C MTREX PGAM1 KIF22 RPL36A PPAT NIPA2 AIMP2 CHST14 ACLY RUSF1 CTNND1 DNMT1 MTCH1 DDX19A XRN1 MCM4 PSAP DDB1 HNRNPL PEX11B HYOU1 CUL4B COPA LBR YLPM1 UNC45A ADH5 BPNT1 UNC119B CDC42BPA LSS IGF2R MATR3 NBEAL2 CAP1 DHCR24 MIA3 AHNAK STIP1 RRM1 SF3B2 RPS4X CENPF EEF2 EFHD1 CYB5A WASHC4 DDX24 HNRNPUL1 NCAPD2 ESYT2 COX6C USP34 PAICS CYP1B1 DIDO1 CALR MKI67 SEC22B SLC7A1 DIAPH1 UNC13D GPR107 RPLP2 MCM3 RDH11 PRDX6 CORO1C POLRMT CNN3 PSME4 DHCR7 PRRC2C MYH9 TNS3 NHERF1 PABPC1 TRAM1 DSTN PPME1 ATP6V1H PHIP POLR2A TMEM87A MDN1 UBA52 KHSRP NSUN2 SUMO2 POLE LTN1 LMBR1 TXNDC5 SYNE2 VCL TIPRL TOMM22 DECR1 DHRS13 TM7SF2 TBL2 AGRN PGGT1B PSMD10 PHGDH RPS15A MMS19 PCCA LPCAT1 LRRC59 MRPL10 PRPF6 NBAS SPINT1 DDX3X PTDSS1 HNRNPA1 HLA-B PC GET3 KPNA2 SPTAN1 NT5DC2 TOP2A BLTP3B TIMM50 CCT3 POLR2B PLS3 EEA1 UBR4 LGALS1 ACAD9 UQCRC2 PGR CLDN3 MBNL1 PFKL ARHGAP35 FARSB TALDO1 PFN1 NF1 STT3B PCBP2 H1-4 ARFGEF1 FUBP3 RNF213 FDFT1 SLC25A51 UTP20 ADK RCC2 ANKLE2 HERC1 MSI2 ATP6V0A1 MYCBP2 PREX1 ATR EPHX1 LPP DERL1 ATIC MYO1D ACTR3 SEC13 DNAAF5 ACO1 VKORC1L1 PRDX3 HNRNPH3 YWHAZ UNC119 FKBP4 PDIA4 RPL23 C18orf32 ITPR3 IMPDH2 AHCY PIP4K2C RNH1 PARP1 EP300 MYO9B IPO4 HTT NUP188 SNRNP200 NFKB2 SMARCA5 MT-ND4 PGK1 SEC23B AGL TMX2 LRPPRC TBCD RHBDD2 IARS1 ATP5F1A STT3A RAB3GAP1 CSE1L TLCD1 BPTF EHHADH SLC25A16 SEC61A1 CPT1A TARS1 NDC1 CTSD SORL1 ACACA FBL PTPN23 ILF2 COA3 UBR1 RAN ATP1A1 CAPN1 SPRR1B SURF1 XRCC5 OCIAD1 PSMC1 ALG3 KPNB1 HACD3 HCFC1 PDXDC1 ATP5F1B FLNB TMEM205 SMCHD1 ANXA6 GSTM3 MYBBP1A HSP90AB1 SLC35B2 PBK HSPA9 SRRM2 HNRNPK KHDRBS1 RPL24 SLC25A10 LARP1 RARS1 ARFGEF3 SLC25A33 IDH2 ANXA2 TOP2B SYVN1 YIPF3 CSNK1D GSPT1 PTGES2 FLNA U2SURP SPTBN1 UQCRC1 VAT1 PITRM1 VMA12 PSMD8 CYCS CAPN2 CTTN DPY19L4 PIGS MTA2 NAGK GLG1 PGRMC2 GANAB TECR PEX16 TCP1 TMX1 CCT2 TRIP13 SFPQ HADHB EIF3E HSPA1A CHD4 POP1 PARP12 EIF2S3 IPO5 MBOAT7 HECTD4 TMEM214 AP3B1 TFRC PES1 DCAKD SATB1 RPS23 EIF3I RPL35A SLC3A2 ATL3 PPP2R1A ABCA3 CS FLAD1 SPG11 MDC1 TRAP1 VTN TIMM17A RPS14 ASCC3 VARS1 CLPTM1L H2BC11 REEP5 SLC25A3 OSBP DNM1L LETM1 RPS26 DNAJC7 EIF3B TAGLN2 AP1B1 PXMP4 MYO18A NOL6 VDAC2 KRT80 SEC16A ABCE1 S100A11 MSH2 STUB1 HECTD1 PBXIP1 UQCC6 CHORDC1 NAA15 PSME1 CAPNS1 KRT18 RPS18 PDCD11 NPC1 HACL2 RPS20 SRM ATAD1 MARCHF5 MED13L CAT RNPEP SQOR SLC25A13 BCAS2 RPN2 SLC25A15 CYB5R1 LAMB1 SPTLC1 XRCC6 GMPS ACAD10 SGPL1 HACD2 UNC93B1 HDAC1 RPL5 TTN HNRNPR AARS1 LMNB1 PON2 ANKRD52 PEBP1 S100A10 PRDX1 TNPO3 CRNKL1 ATP13A3 PDCD6IP PLEC RPL4 CPT2 GFM1 ADSL HNRNPUL2 LRPAP1 CNOT12 EHMT2 TM9SF3 ACOX1 NONO RCN2 MT-ND1 RPL28 FKBP5 EXOC4 ESPL1 CKAP5 DHX30 SEC62 RPL34 OGDH ACSL1 MYOF SAFB SLC2A1 CIT SURF4 CAND1 EEF1A1 CTNNB1 LASP1 KNTC1 ACAP2 RPL22 DDR1 USP10 SNX27 BAZ1B BLTP1 KMT2A DYNC1H1 CYP51A1 STX18 NIPBL LYPLA2 ALDOA RRBP1 TTI1 CCNT1 TRPM4 ERGIC1 KTN1 RPL27A NEK9 DEGS2 HTATIP2 IARS2 H1-5 TRIP11 RPL29 RAD50 VWA8 NPEPPS IMMT PARP2 LRBA SACK1H CRABP2 XPOT TRRAP NPM1 VPS13C STC2 CAPZB NCKAP1 SLC75A1 SEC23IP USP24 XPO1 PMPCB EIF2S2 SMARCA4 PGD ACADVL FBXO6 AP3D1 PPP1CA RPL8 ACOT7 XPO5 RPL18A GOLGB1 CLUH RPN1 PIGU NIBAN2 TMEM209 PSMC6 RIPK1 STAT3 ANAPC1 MAN2A1 MMP2 WASHC5 SEC11A MON2 SF3B1 PSMD9 DRG1 ABHD16A ITGB4 VPS13D COPG1 HNRNPF HSD17B1 HNRNPC RPS2 ERMP1 NUP153 HSPB1 DDX21 UGGT1 PTBP1 DEGS1 PSMD12 MYO1C AQR CNOT1 DDX6 TARDBP AGR2 TP53I3 EPPK1 NUP93 ACAT1 TXNDC12 HSPA4 MCM2 FHL2 FOXRED1 MAGED2 TXN HIBCH TSPO CLTC GSTK1 RPL32 SMG1 PTGR2 PTPN11 ECPAS CCT5 PON3 NUP210 SELENOT CCT8 CANT1 PNPLA6 HIP1R CYFIP1 GTF3C1 TPR ZMPSTE24 PARP10 KRT19 ARCN1 HOOK1 ADAR SMC4 SUN1 RPL13A RPL7A EPRS1 ANLN TAP2 LDHA TCOF1 SRSF6 CKAP4 SLC25A20 SMPD4 VCP APOB CUL5 SEPTIN7 DHTKD1 CAMK2G GBF1 UPF1 ANKFY1 VPS39 KRT7 POLA1 FLII PREP BCLAF1 HSP90AA1 CISD1 SLC25A6 RPL14 ACTG1 GDI2 NTMT1 PDS5A NOMO2 HSPD1 ALDH7A1 ODAD2 IQGAP3 GCN1 GFPT1 DNAJC14 NUP205 ACO2 EIF3A ZFR STAT1
Column: crc-23-0549_table_s6_suppst6.xlsx-MS_Data_for_Figure_2d-gene_name

Paper: PMC11403291
